Paper: PMC10761733
Gene lists read by software from the paper's tables and supplementary files (Rummagene). Names were converted to human gene symbols, whatever the organism studied; row order is not kept.

Column: 41467_2023_44239_MOESM4_ESM.xlsx-p53G245D_interactome_IDs-Supplementary_Data_1_mutp53_G245D_interactome_identified_by_SILAC-IP_MS_from_8_individual_experiment
Caption: interactome, we expressed G245D mutp53 in p53-deficient head and neck squamous cell carcinoma (HNSCC) UM-SCC-**1**  Supplementary Data 1
Genes (34): MCM7 LAMA3 COLGALT1 SHKBP1 H1-0 HSPA8 TP63 SACK1A TGM2 BUB3 TP53 CSNK2A1 MYH9 SEC22B SNRPN ATP5MF-PTCD1 MYO1C SRSF2 SRSF5 MCM5 PCBP2 PSPC1 MYL6 NCBP1 HNRNPUL1 FN1 U2AF1 MTERF3 PRDX4 SNRPD3 LOXL2 DNAJC10 WRNIP1 FUBP1
